Paper: PMC9307320 (part 6 of 25)
Source: Rummagene, which extracts columns of genes from supplementary tables. Genes are given as human symbols even where the study used another organism, and not in the table's order.

Column: si_table_6_ddac043.xlsx-macrophage-inf-ensembl_id
Caption: (n = 10) and neovascular AMD (n = 2) donors across all cell populations (**Supplementary Material, Table S6**)  Click here for additional data file
Genes (1348): AAK1, ABCA1, ABHD5, ABL2, ABRACL, ACADVL, ACOD1, ACOT9, ACSL1, ACSL4, ACTB, ACTG1, ACTN4, ACTR2, ACTR3, ADA2, ADAM10, ADAM17, ADGRE2, ADGRE5, ADM, AFF4, AGFG1, AHNAK, AHR, AHSA1, AIF1, AKAP13, AKIRIN2, ALDH2, AMD1, ANKLE2, ANKRD11, ANKRD12, ANP32A, ANP32B, ANPEP, ANXA1, ANXA11, ANXA2, ANXA5, AOAH, AP1S2, AP2S1, APLP2, APOBEC3A, APOC1, APOE, APRT, AQP9, AREG, ARF1, ARF4, ARF6, ARFGAP3, ARGLU1, ARHGDIA, ARHGDIB, ARHGEF2, ARID4B, ARL4A, ARL5B, ARL6IP1, ARL6IP5, ARL8B, ARLN, ARPC1B, ARPC2, ARPC3, ARPC4, ARPC5, ARRB2, ASAH1, ASPH, ATF3, ATF4, ATG3, ATOX1, ATP13A3, ATP1A1, ATP1B3, ATP2A2, ATP2B1, ATP5F1B, ATP5F1D, ATP5F1E, ATP5MC2, ATP5MC3, ATP5ME, ATP5MF, ATP5MG, ATP5MJ, ATP5MK, ATP5PB, ATP5PD, ATP5PF, ATP5PO, ATP6AP1, ATP6AP2, ATP6V0B, ATP6V0D1, ATP6V0E1, ATP6V1B2, ATP6V1F, ATP6V1G1, AZIN1, B2M, B3GNT5, B4GALT1, B4GALT5, BACH1, BAG3, BASP1, BAX, BAZ1A, BCAP31, BCL10, BCL2A1, BCL3, BCLAF1, BHLHE40, BID, BIN2, BIRC3, BLOC1S1, BLOC1S6, BLVRB, BNIP2, BNIP3L, BOD1L1, BRD2, BRI3, BRK1, BSG, BST2, BTF3, BTG1, BTG2, BTG3, BZW1, C11orf58, C11orf96, C19orf38, C19orf53, C1QA, C1QB, C1QC, C1orf162, C3AR1, C5AR1, C6orf62, C9orf72, CACYBP, CALM1, CALM2, CALM3, CALR, CANX, CAP1, CAPN2, CAPNS1, CAPZA1, CAPZA2, CAPZB, CARD16, CASP1, CASP4, CAST, CBX3, CCDC71L, CCDC88A, CCL20, CCL3, CCL3L3, CCL4, CCL4L2, CCNI, CCNL1, CCRL2, CCT4, CCT5, CCT8, CD14, CD163, CD164, CD300A, CD300E, CD302, CD36, CD37, CD44, CD46, CD48, CD52, CD53, CD55, CD58, CD63, CD74, CD81, CD83, CD86, CD9, CD93, CD99, CDC37, CDC42, CDC42EP3, CDC42SE1, CDKN1A, CDKN1C, CDV3, CEBPB, CEBPD, CELF2, CFD, CFL1, CFLAR, CFP, CHCHD10, CHCHD2, CHD1, CHD2, CHD4, CHMP1B, CHMP2A, CHMP4B, CHORDC1, CHST7, CIAO2B, CIB1, CIRBP, CITED2, CLEC12A, CLEC2B, CLEC4E, CLEC7A, CLIC1, CLIC4, CLIP1, CLK1, CLTA, CLTC, CLU, CMTM6, CNBP, CNIH4, CNPY3, COMMD6, COPE, COPS9, CORO1A, COTL1, COX17, COX4I1, COX5A, COX5B, COX6A1, COX6B1, COX6C, COX7A2, COX7B, COX7C, COX8A, COXFA4, COXFA4L3, CPD, CPEB4, CPVL, CREBRF, CREG1, CREM, CRIP1, CSDE1, CSF1R, CSF3R, CSGALNACT2, CSNK1A1, CSNK2B, CSRNP1, CST3, CSTA, CSTB, CTNNA1, CTNNB1, CTSA, CTSB, CTSC, CTSD, CTSH, CTSL, CTSS, CTSZ, CUX1, CXCL16, CXCL2, CXCL3, CXCL8, CXCR4, CYBA, CYBB, CYCS, CYLD, CYP1B1, CYRIA, CYRIB, CYTH1, CYTIP, DAD1, DAZAP2, DBI, DDIT4, DDT, DDX17, DDX21, DDX3X, DDX3Y, DDX5, DDX6, DDX60L, DEDD2, DEK, DENND5A, DIAPH1, DICER1, DMXL2, DNAAF1, DNAJA1, DNAJA4, DNAJB1, DNAJB6, DNAJB9, DNAJC3, DNAJC7, DNAJC8, DNTTIP2, DOCK2, DOK2, DPYD, DPYSL2, DRAM1, DRAP1, DSE, DUSP1, DUSP2, DUSP5, DUSP6, DYNC1H1, DYNLL1, EDF1, EEF1A1, EEF1B2, EEF1D, EEF2, EFHD2, EGR1, EHBP1L1, EHD1, EIF1, EIF1AX, EIF1B, EIF2S2, EIF2S3, EIF3A, EIF3E, EIF3F, EIF3G, EIF3H, EIF3J, EIF3K, EIF3L, EIF3M, EIF4A2, EIF4A3, EIF4B, EIF4E, EIF4G2, EIF5, EIF5A, ELF1, ELL2, ELOB, ELOC, EMILIN2, EMP3, ENO1, ENY2, EPB41L3, EPC1, ERBIN, EREG, ERN1, ERP29, ETF1, ETS2, ETV3, EVI2B, EWSR1, EZR, FABP4, FABP5, FAM107B, FAM120A, FAM133B, FAU, FBP1, FCER1G, FCGR2A, FCGR3A, FCGRT, FCN1, FERMT3, FFAR2, FGD4, FGL2, FGR, FKBP1A, FKBP2, FKBP4, FKBP5, FLNA, FLOT1, FMNL1, FNBP1, FNDC3B, FNIP1, FNIP2, FOS, FOSB, FOSL2, FOXO3, FPR1, FTH1, FTL, FUS, FXR1, FXYD5, FYB1, G0S2, GABARAPL1, GADD45A, GADD45B, GAPDH, GBP1, GBP2, GBP3, GCA, GCH1, GDI2, GHITM, GJB2, GK, GLA, GLIPR1, GLIPR2, GLRX, GLS, GLUL, GMFG, GNAI2, GNAI3, GNAS, GNB1, GNB2, GNG2, GNG5, GNS, GOLGA4, GPBP1, GPCPD1, GPR132, GPR183, GPR84, GPSM3, GPX4, GRAMD1A, GRB2, GRINA, GRK2, GRN, GSTK1, GSTO1, GSTP1, GUK1, H1-10, H2AC25, H2AJ, H2AZ1, H2AZ2, H3-3A, H3-3B, HADHA, HAPSTR1, HBEGF, HBP1, HCK, HCLS1, HCST, HERPUD1, HES1, HES4, HIF1A, HIGD2A, HINT1, HIVEP1, HLA-A, HLA-B, HLA-C, HLA-DMA, HLA-DPA1, HLA-DPB1, HLA-DQA1, HLA-DQB1, HLA-DRA, HLA-DRB1, HLA-DRB5, HLA-E, HLA-F, HM13, HMGB1, HMGB2, HMGN2, HMOX1, HNRNPA1, HNRNPA2B1, HNRNPA3, HNRNPAB, HNRNPC, HNRNPD, HNRNPDL, HNRNPF, HNRNPH1, HNRNPK, HNRNPM, HNRNPU, HSBP1, HSP90AA1, HSP90AB1, HSP90B1, HSPA1A, HSPA1B, HSPA4, HSPA5, HSPA6, HSPA8, HSPA9, HSPB1, HSPD1, HSPE1, HSPH1, ICAM1, ID2, IDI1, IER2, IER3, IER5, IFI16, IFI30, IFITM2, IFITM3, IFNGR1, IFNGR2, IGF2R, IGSF6, IL10RA, IL1A, IL1B, IL1R2, IL1RN, IL6, IL6R, IL6ST, INSIG1, IQGAP1, IQGAP2, IRAK3, IRF1, IRF2BP2, IRF7, IRF8, ISG15, ISG20, ITGA5, ITGAX, ITGB1, ITGB2, ITM2B, IVNS1ABP, JAK1, JAML, JARID2, JMJD1C, JOSD1, JPT1, JTB, JUN, JUNB, JUND, KCTD12, KCTD20, KDM6B, KHDRBS1, KIF5B, KLF10, KLF2, KLF3, KLF4, KLF6, KMO, KMT2C, KMT2E, KPNA4, KTN1, KYNU, LACTB, LAIR1, LAMP1, LAMP2, LAMTOR4, LAMTOR5, LAP3, LAPTM4A, LAPTM5, LCP1, LCP2, LDHA, LDLR, LFNG, LGALS1, LGALS2, LGALS3, LGALS9, LILRA5, LILRB1, LILRB2, LILRB3, LILRB4, LIMD2, LIMS1, LIPA, LITAF, LMNA, LPCAT1, LPXN, LRP1, LRPAP1, LRRC25, LRRFIP1, LSP1, LST1, LTA4H, LY6E, LYN, LYPD2, LYST, LYZ, M6PR, MACF1, MACROH2A1, MAFB, MAFF, MAFG, MAP1LC3B, MAP2K1, MAP2K3, MAP3K2, MAP3K20, MAP3K8, MAP4K4, MAPK6, MAPRE1, MARCKS, MARCKSL1, MARCO, MAT2A, MBD2, MBNL1, MBP, MCL1, MCTP1, MECP2, METRNL, MFSD1, MFSD2A, MGAT1, MGP, MICOS10, MID1IP1, MIDN, MKNK2, MMP19, MNDA, MOB1A, MORF4L1, MORF4L2, MPEG1, MPP1, MRPL18, MRPL33, MRPS6, MS4A4A, MS4A6A, MS4A7, MSN, MSR1, MT2A, MTCH1, MTDH, MTF1, MTPN, MTSS1, MXD1, MYADM, MYDGF, MYH9, MYL12A, MYL12B, MYL6, MYO1F, MYO1G, MYO9B, N4BP2L2, NAAA, NABP1, NACA, NAMPT, NANS, NAP1L1, NBN, NBPF19, NCF1, NCF2, NCKAP1L, NCOA4, NDRG1, NDUFA1, NDUFA11, NDUFA13, NDUFA2, NDUFA3, NDUFB1, NDUFB11, NDUFB2, NDUFB3, NDUFB4, NDUFB9, NDUFS5, NDUFS6, NEDD8, NEU1, NFAT5, NFE2L2, NFIL3, NFKB1, NFKB2, NFKBIA, NFKBID, NFKBIZ, NINJ1, NIPBL, NKG7, NLRP3, NOP10, NOP53, NPC2, NPM1, NR3C1, NR4A1, NR4A2, NR4A3, NRIP1, NSA2, NUCB1, NUCKS1, NUCLEOLIN, NUDC, NUFIP2, NUMB, NUP214, OAZ1, OAZ2, OGFRL1, OLR1, OS9, OSBPL8, OSER1, OSM, OST4, OSTF1, OTUD1, OXSR1, P2RX4, P4HA1, P4HB, PABPC1, PABPC4, PAG1, PAIP2, PAK2, PAPOLA, PAPSS2, PARK7, PARP14, PCBP1, PCBP2, PCF11, PDCD6IP, PDE4B, PDE4DIP, PDIA3, PDIA6, PECAM1, PELI1, PET100, PFDN5, PFKFB3, PFN1, PGAM1, PGD, PGK1, PGLS, PHACTR1, PHF20L1, PHLDA1, PHLDA2, PICALM, PIK3AP1, PILRA, PIM3, PKM, PLAC8, PLAUR, PLBD1, PLCG2, PLEK, PLEKHB2, PLIN2, PLK3, PLP2, PLSCR1, PLXNC1, PMAIP1, PNISR, PNP, PNPLA8, PNRC1, PNRC2, POLR1F, POLR2L, POMP, POU2F2, PPDPF, PPIA, PPIB, PPIF, PPP1CA, PPP1CB, PPP1R10, PPP1R12A, PPP1R15A, PPP1R15B, PPP4R2, PPT1, PRDX1, PRDX5, PRDX6, PRELID1, PRKAR1A, PRNP, PRPF40A, PRR13, PRRC2C, PSAP, PSEN1, PSMA4, PSMA7, PSMB1, PSMB3, PSMB4, PSMB9, PSMD8, PSME1, PSME2, PTBP3, PTEN, PTGER2, PTGES, PTGES3, PTGS2, PTMA, PTP4A2, PTPN1, PTPN12, PTPN6, PTPRC, PTPRE, PTX3, PURB, PYCARD, QKI, RAB10, RAB11FIP1, RAB1A, RAB20, RAB21, RAB2A, RAB31, RAB5C, RAB7A, RAB8B, RAC1, RAC2, RACK1, RAN, RAP1A, RAP1B, RAPGEF1, RAPGEF2, RASGEF1B, RB1CC1, RBBP6, RBM25, RBM3, RBM39, RBM47, RBM8A, RBMS1, RBPJ, RBX1, REL, RETN, REV3L, RGCC, RGS10, RGS2, RHEB, RHOA, RHOB, RHOC, RHOG, RHOQ, RILPL2, RIOK3, RIPK2, RIPOR2, RIT1, RNASE1, RNASE2, RNASET2, RNF13, RNF130, RNF144B, RNF149, RNF19B, RNF213, RNH1, ROCK1, ROMO1, RPL10, RPL10A, RPL11, RPL12, RPL13, RPL13A, RPL14, RPL15, RPL17, RPL18, RPL18A, RPL19, RPL21, RPL22, RPL23, RPL23A, RPL24, RPL26, RPL27, RPL27A, RPL28, RPL29, RPL3, RPL30, RPL31, RPL32, RPL34, RPL35, RPL35A, RPL36, RPL36A, RPL36AL, RPL37, RPL37A, RPL38, RPL39, RPL4, RPL41, RPL5, RPL6, RPL7, RPL7A, RPL8, RPL9, RPLP0, RPLP1, RPLP2, RPN1, RPS10, RPS11, RPS12, RPS13, RPS14, RPS15, RPS15A, RPS16, RPS17, RPS18, RPS19, RPS2, RPS20, RPS21, RPS23, RPS24, RPS25, RPS26, RPS27, RPS27A, RPS27L, RPS28, RPS29, RPS3, RPS3A, RPS4X, RPS5, RPS6, RPS7, RPS8, RPS9, RPSA, RRBP1, RSRC2, RSRP1, RTN3, RTN4, RXRA, RYBP, S100A10, S100A11, S100A12, S100A4, S100A6, S100A8, S100A9, SAMHD1, SAMSN1, SAP18, SARAF, SAT1, SCAF11, SCARB2, SCPEP1, SDC4, SDCBP, SEC11A, SEC14L1, SEC22B, SEC61B, SEC61G, SEC62, SELENOH, SELENOK, SELENOS, SELENOT, SELENOW, SELL, SEM1, SEPTIN2, SEPTIN7, SERBP1, SERF2, SERINC1, SERP1, SERPINA1, SERPINB1, SERPINB2, SERPINB8, SERPINB9, SERTAD1, SESTD1, SET, SETX, SF3B1, SFMBT2, SFPQ, SFT2D1, SGK1, SH3BGRL, SH3BGRL3, SH3BP5, SH3GLB1, SKAP2, SKIL, SKP1, SLA, SLAMF7, SLC11A1, SLC15A3, SLC16A3, SLC25A3, SLC25A37, SLC25A5, SLC25A6, SLC2A3, SLC2A6, SLC38A2, SLC3A2, SLC43A2, SLC5A3, SLC7A5, SLC7A7, SLTM, SMAP2, SMARCA5, SMCHD1, SMG1, SMS, SNAP23, SNN, SNRPB, SNRPD2, SNRPG, SNU13, SNX10, SNX18, SNX3, SNX6, SNX9, SOCS3, SOD1, SON, SP100, SPAG9, SPCS2, SPCS3, SPI1, SPN, SQSTM1, SRGN, SRI, SRP14, SRRM1, SRRM2, SRSF11, SRSF2, SRSF3, SRSF5, SRSF7, SRSF9, SSR2, SSR3, SSR4, ST13, STAG2, STARD4, STAT3, STIP1, STK10, STK17B, STK4, STX11, STX4, STXBP2, SUB1, SUMO2, SYAP1, SYF2, TACC1, TAF1D, TAF7, TAGLN2, TALDO1, TAMALIN, TANK, TAOK3, TAPBP, TAX1BP1, TBCA, TBXAS1, TCF25, TCF7L2, TCIRG1, TCP1, TES, TET2, TFRC, TGFB1, TGFBI, TGIF1, TGOLN2, THAP2, THBD, THBS1, THEMIS2, TIMP1, TIMP2, TIPARP, TKT, TLE4, TLN1, TLNRD1, TLR2, TM4SF1, TM9SF3, TMA7, TMBIM4, TMBIM6, TMED5, TMEM123, TMEM165, TMEM167A, TMEM176B, TMEM258, TMEM50A, TMEM59, TMOD3, TMSB10, TMSB4X, TNF, TNFAIP2, TNFAIP3, TNFAIP6, TNFAIP8, TNFRSF14, TNFRSF1B, TNFSF13B, TNIP1, TNIP3, TOMM20, TOMM7, TOP1, TPI1, TPM3, TPM4, TPP1, TPT1, TRA2A, TRA2B, TRAF1, TRAPPC1, TREM1, TRIB1, TRIM38, TRIR, TSC22D3, TSPO, TUBA1A, TUBA1B, TUBA1C, TUBB4B, TUT7, TXN, TXNIP, TYMP, TYROBP, UBA52, UBALD2, UBB, UBC, UBE2B, UBE2D1, UBE2D3, UBE2J1, UBE2R2, UBE2S, UBL5, UBXN1, UBXN4, UCP2, UFM1, UPP1, UQCR10, UQCR11, UQCRB, UQCRH, UQCRQ, USP15, USP36, USP8, UTRN, UXT, VAMP5, VAMP8, VAPA, VASP, VCAN, VDAC1, VDAC2, VEGFA, VIM, VMP1, VPS13C, VPS28, VPS29, VSIG4, VSIR, VWF, WAC, WARS1, WAS, WASF2, WDR1, WDR26, WDR83OS, WIPF1, WNK1, WSB1, WTAP, XBP1, XIAP, XRCC5, YBX1, YBX3, YME1L1, YPEL5, YTHDC1, YTHDF3, YWHAB, YWHAE, YWHAH, YWHAZ, ZBTB1, ZBTB43, ZBTB7A, ZC3H12A, ZC3HAV1, ZDHHC20, ZEB2, ZFAND2A, ZFAND5, ZFC3H1, ZFP36, ZFP36L1, ZFP36L2, ZFYVE16, ZNF207, ZNF267, ZNF706, ZNHIT1, ZYX

Column: si_table_6_ddac043.xlsx-macrophage-res-gene
Caption: (n = 10) and neovascular AMD (n = 2) donors across all cell populations (**Supplementary Material, Table S6**)  Click here for additional data file
Genes (1708): A2M, ABCA1, ABHD17A, ABRACL, ACADM, ACADVL, ACP5, ACSL1, ACTB, ACTG1, ACTN4, ACTR2, ACTR3, ADAM10, ADAM9, ADAP2, ADH5, ADI1, ADIPOR1, ADIRF, ADM, AGFG1, AHNAK, AHSA1, AIDA, AIF1, AKAP13, AKAP9, AKR1A1, AKR1B1, ALDH1A1, ALDH2, ALKBH7, ALOX5AP, AMD1, AMFR, ANAPC11, ANAPC16, ANKRD12, ANP32A, ANP32B, ANP32E, ANXA1, ANXA11, ANXA2, ANXA5, ANXA7, AOAH, AP1B1, AP1S2, AP2A2, AP2M1, AP2S1, AP3B1, APEX1, APH1A, APLP2, APMAP, APOC1, APOE, APOL6, APOLD1, APP, APRT, AREG, ARF1, ARF3, ARF4, ARF6, ARHGAP18, ARHGAP29, ARHGAP5, ARHGDIA, ARHGDIB, ARL2, ARL4C, ARL6IP1, ARL6IP4, ARL6IP5, ARL8A, ARL8B, ARLN, ARMCX3, ARMCX6, ARPC1B, ARPC2, ARPC3, ARPC4, ARPC5, ARPP19, ARRB2, ARRDC3, ARRDC4, ASAH1, ASPH, ASPM, ATE1, ATF3, ATF4, ATG3, ATOX1, ATP1A1, ATP1B1, ATP1B3, ATP2A2, ATP2B1, ATP5F1A, ATP5F1B, ATP5F1C, ATP5F1D, ATP5F1E, ATP5IF1, ATP5MC1, ATP5MC2, ATP5MC3, ATP5ME, ATP5MF, ATP5MG, ATP5MJ, ATP5MK, ATP5PB, ATP5PD, ATP5PF, ATP5PO, ATP6AP1, ATP6AP2, ATP6V0B, ATP6V0D1, ATP6V0E1, ATP6V1E1, ATP6V1F, ATP6V1G1, ATRAID, ATRX, AURKAIP1, B2M, BABAM2, BAG3, BANF1, BASP1, BAX, BAZ1A, BBLN, BCAP31, BCAT1, BCL2A1, BEX3, BEX4, BHLHE40, BIRC3, BIRC5, BLOC1S1, BLOC1S6, BLVRA, BLVRB, BMP2K, BMPR2, BNIP3L, BPTF, BRD2, BRI3, BRK1, BSG, BST2, BTF3, BTF3L4, BTG1, BTG2, BUD31, BZW1, C11orf58, C12orf57, C19orf53, C1D, C1QA, C1QB, C1QBP, C1QC, C1orf162, C1orf54, C2, C3AR1, C5AR1, C6orf62, CAB39, CACYBP, CALM1, CALM2, CALM3, CALR, CALU, CAMTA1, CANX, CAP1, CAPNS1, CAPZA1, CAPZA2, CAPZB, CARD16, CARHSP1, CASP1, CASP4, CAST, CAT, CAVIN1, CAVIN2, CAVIN3, CBR1, CBX1, CBX3, CBX5, CCDC152, CCDC50, CCDC88A, CCL2, CCL20, CCL3, CCL3L1, CCL4, CCL4L2, CCN1, CCNB2, CCNI, CCNL1, CCT2, CCT3, CCT4, CCT5, CCT6A, CCT7, CCT8, CD14, CD163, CD164, CD209, CD2AP, CD302, CD36, CD37, CD4, CD44, CD46, CD53, CD55, CD59, CD63, CD68, CD74, CD81, CD83, CD84, CD86, CD9, CD93, CD99, CDC37, CDC42, CDC50A, CDC73, CDK1, CDK2AP2, CDKN1A, CDKN1C, CDKN2D, CDKN3, CDV3, CEBPB, CEBPD, CELF2, CENPF, CENPX, CERS2, CFAP97, CFD, CFDP1, CFL1, CFLAR, CHCHD10, CHCHD2, CHCHD7, CHMP2A, CHMP3, CHMP4B, CHMP5, CHP1, CIAO2A, CIAO2B, CIB1, CIRBP, CISD2, CISD3, CITED2, CKLF, CKS1B, CKS2, CLDN5, CLEC14A, CLEC2B, CLIC1, CLIC4, CLTA, CLTB, CLTC, CLU, CMPK1, CMTM3, CMTM6, CNBP, CNDP2, CNIH4, CNPY3, CNTLN, COLEC12, COMMD4, COMMD6, COMT, COPE, COPS6, COPS9, COPZ1, CORO1A, COTL1, COX17, COX4I1, COX5A, COX5B, COX6A1, COX6B1, COX6C, COX7A2, COX7A2L, COX7B, COX7C, COX8A, COXFA4, CPEB4, CPM, CPQ, CPVL, CREG1, CREM, CRIP2, CRK, CRTAP, CRYL1, CSDE1, CSE1L, CSF1R, CSF2RA, CSNK2B, CST3, CSTB, CTBS, CTDNEP1, CTNNA1, CTNNB1, CTSA, CTSB, CTSC, CTSD, CTSH, CTSL, CTSS, CTSZ, CUTA, CWC15, CXCL12, CXCL16, CXCL2, CXCL3, CXCL8, CXCR4, CYB5R3, CYBA, CYBB, CYCS, CYFIP1, CYRIB, CYYR1, DAB2, DAD1, DAZAP2, DBI, DBNL, DCTN2, DCTN3, DDAH2, DDIT3, DDIT4, DDOST, DDT, DDX17, DDX18, DDX21, DDX24, DDX3X, DDX46, DDX5, DDX54, DDX60, DEK, DHRS7, DHX36, DIPK2A, DNAJA1, DNAJA4, DNAJB1, DNAJB11, DNAJB4, DNAJB6, DNAJC1, DNAJC15, DNAJC3, DNAJC8, DNPH1, DOCK2, DPP7, DPYSL2, DRAM1, DRAM2, DRAP1, DST, DSTN, DUSP1, DUSP2, DUSP5, DUT, DYNC1H1, DYNC1I2, DYNLL1, DYNLRB1, DYNLT1, ECH1, ECHS1, ECI1, ECSCR, EDF1, EEF1A1, EEF1B2, EEF1D, EEF2, EFHD2, EGFL7, EGR1, EID1, EIF1, EIF1AX, EIF1B, EIF2S2, EIF3A, EIF3D, EIF3E, EIF3F, EIF3G, EIF3H, EIF3I, EIF3J, EIF3K, EIF3L, EIF3M, EIF4A2, EIF4A3, EIF4B, EIF4E, EIF4G2, EIF5, EIF5A, EIF5B, ELF1, ELOB, ELOC, ELOVL1, EMB, EMD, EMP2, EMP3, ENG, ENO1, ENSA, ENY2, EPAS1, EPB41L3, EPC1, EPS15, EPSTI1, ERCC1, ERH, ERP29, ERP44, ESD, ETF1, ETFB, ETNK1, ETS2, ETV5, EVI2B, EXOC5, EZR, F13A1, FABP5, FAM107B, FAM50A, FAU, FCER1G, FCGBP, FCGR1A, FCGR2A, FCGR2B, FCGR3A, FCGRT, FCHO2, FCHSD2, FDPS, FERMT3, FEZ2, FGFR1OP2, FGL2, FIS1, FKBP1A, FKBP2, FKBP4, FKBP5, FKBP8, FLOT1, FN1, FOLR2, FOS, FOSB, FOSL2, FOXO3, FPR1, FRMD4B, FTH1, FTL, FUCA1, FUCA2, FUNDC2, FUS, FXR1, FXYD5, FYB1, FYTTD1, G0S2, G3BP1, GABARAPL2, GADD45A, GADD45B, GADD45G, GADD45GIP1, GAPDH, GAS6, GASK1B, GBP1, GBP5, GCA, GDI2, GHITM, GIMAP1, GIMAP4, GIMAP7, GLIPR1, GLRX, GLUL, GMFG, GNAI2, GNAI3, GNAS, GNB1, GNB2, GNG11, GNG2, GNG5, GNPDA1, GNPTAB, GNS, GOLGA4, GOLGB1, GOLIM4, GPR183, GPR34, GPSM3, GPX3, GPX4, GRB2, GRINA, GRN, GSN, GSTK1, GSTO1, GSTP1, GTF2A2, GTF2I, GTF3A, GTF3C6, GUK1, GYPC, H1-10, H2AJ, H2AZ1, H2AZ2, H3-3A, H3-3B, H4C3, HACD3, HADHA, HADHB, HAUS6, HBA1, HBA2, HBB, HBEGF, HCK, HCLS1, HCST, HDGF, HDLBP, HEBP1, HEBP2, HERPUD1, HES1, HEXA, HEXB, HIF1A, HIGD2A, HINT1, HIPK3, HLA-A, HLA-B, HLA-C, HLA-DMA, HLA-DMB, HLA-DPA1, HLA-DPB1, HLA-DQA1, HLA-DQB1, HLA-DRA, HLA-DRB1, HLA-DRB5, HLA-E, HLA-F, HM13, HMGB1, HMGB2, HMGN1, HMGN2, HMGN3, HMMR, HMOX1, HNMT, HNRNPA0, HNRNPA1, HNRNPA2B1, HNRNPA3, HNRNPAB, HNRNPC, HNRNPD, HNRNPDL, HNRNPF, HNRNPH1, HNRNPH3, HNRNPK, HNRNPM, HNRNPR, HNRNPU, HOMER3, HOOK3, HP1BP3, HSBP1, HSD17B11, HSD17B4, HSP90AA1, HSP90AB1, HSP90B1, HSPA1A, HSPA1B, HSPA5, HSPA6, HSPA8, HSPA9, HSPB1, HSPD1, HSPE1, HSPH1, HYAL2, ICAM1, ID1, ID2, ID3, IDH1, IDI1, IER2, IER3, IER3IP1, IER5, IFI16, IFI27, IFI27L2, IFI6, IFITM2, IFITM3, IFNAR1, IFNGR1, IFNGR2, IGF1, IGFBP4, IGFBP5, IGFBP7, IGSF6, IK, IKBIP, IL13RA1, IL1B, IL2RA, IL32, ILF2, INSIG1, IQGAP1, IQGAP2, IRF1, IRF2BP2, ISCU, ISG15, ISOC2, ITGB1, ITGB2, ITM2B, ITPR2, IVNS1ABP, JAK1, JAM2, JPT1, JTB, JUN, JUNB, JUND, KCTD12, KDELR1, KDELR2, KDM6B, KHDRBS1, KIF5B, KLF10, KLF2, KLF3, KLF4, KLF6, KPNA2, KRT10, KRTCAP2, KTN1, LACTB, LAGE3, LAIR1, LAMP1, LAMP2, LAMTOR1, LAMTOR2, LAMTOR4, LAMTOR5, LAP3, LAPTM4A, LAPTM5, LARP7, LASP1, LCP1, LDHA, LDHB, LEPROT, LGALS1, LGALS3, LGALS9, LGMN, LIPA, LITAF, LMAN1, LMAN2, LMNA, LMO2, LPAR6, LPCAT2, LRMDA, LRP1, LRPAP1, LRRFIP1, LSM10, LSM14A, LSM3, LSM4, LSM7, LST1, LTAP1, LTC4S, LUC7L2, LY6E, LY86, LY96, LYN, LYPLA1, LYVE1, LYZ, M6PR, MACF1, MACROH2A1, MAF, MAFB, MAFF, MAGT1, MAN1A1, MANF, MAP1LC3B, MAP3K8, MAP4, MAP4K4, MAPRE1, MARCKS, MBD2, MBNL1, MCL1, MCOLN1, MDH1, MDH2, ME2, MED4, MEF2C, METAP2, METRNL, METTL8, METTL9, MFSD1, MGAT1, MGAT4A, MGP, MGST2, MGST3, MICOS10, MICOS13, MIDN, MIF, MKI67, MKRN1, MLEC, MMP24OS, MNDA, MOB1A, MORF4L1, MORF4L2, MPC2, MPEG1, MPHOSPH6, MPHOSPH8, MPP1, MRC1, MRFAP1, MRPL14, MRPL18, MRPL20, MRPL33, MRPL41, MRPL51, MRPL52, MRPL57, MRPL9, MRPS10, MRPS21, MRPS26, MS4A4A, MS4A6A, MS4A7, MSN, MSR1, MSRB2, MT-ATP6, MT-ATP8, MT-CO1, MT-CO2, MT-CO3, MT-CYB, MT-ND1, MT-ND2, MT-ND3, MT-ND4, MT-ND4L, MT-ND5, MT-ND6, MT1X, MT2A, MTCH1, MTDH, MTPN, MTSS1, MTUS1, MVB12A, MYCBP2, MYDGF, MYH9, MYL12A, MYL12B, MYL6, MYO9B, MZT2B, NAA38, NAAA, NACA, NAGK, NAIP, NAMPT, NANS, NAP1L1, NARS1, NASP, NBDY, NBR1, NCF2, NCF4, NCKAP1L, NCOA4, NDFIP1, NDUFA1, NDUFA11, NDUFA12, NDUFA13, NDUFA2, NDUFA3, NDUFA5, NDUFA6, NDUFAB1, NDUFAF3, NDUFB1, NDUFB10, NDUFB11, NDUFB2, NDUFB3, NDUFB4, NDUFB5, NDUFB6, NDUFB7, NDUFB8, NDUFB9, NDUFC1, NDUFC2, NDUFS5, NDUFS6, NDUFS7, NDUFS8, NECAP2, NEDD8, NEDD9, NELFE, NENF, NFE2L2, NFIC, NFKBIA, NFKBIZ, NHERF2, NHP2, NICOL1, NINJ1, NIPSNAP2, NIPSNAP3A, NME3, NOL7, NONO, NOP10, NOP53, NOP56, NPC2, NPL, NPM1, NR3C1, NR4A1, NR4A2, NRP1, NSA2, NTAN1, NUCB1, NUCB2, NUCKS1, NUCLEOLIN, NUDC, NUDT3, NUFIP2, NUP214, NUSAP1, OAZ1, OAZ2, OCIAD1, OFD1, OGFRL1, OS9, OSBPL1A, OSBPL8, OST4, OSTC, OSTF1, OTUD1, P4HA1, P4HB, PA2G4, PABPC1, PABPC4, PAIP2, PAK1, PAK2, PAPOLA, PARK7, PARP1, PARP14, PCBD1, PCBP1, PCBP2, PCM1, PCMTD1, PCNA, PCNP, PDAP1, PDCD4, PDCD6, PDIA3, PDIA4, PDIA6, PDK4, PDLIM1, PDXK, PEA15, PEBP1, PECAM1, PEPD, PET100, PFDN1, PFDN2, PFDN5, PFN1, PGAM1, PGK1, PGLS, PGM2L1, PHACTR2, PHB1, PHF20, PHF3, PHPT1, PICALM, PILRA, PIM3, PJA2, PKM, PLAUR, PLCG2, PLD3, PLEK, PLEKHB2, PLEKHO1, PLEKHO2, PLIN2, PLP2, PLSCR1, PLTP, PLXND1, PML, PMP22, PNP, PNRC1, PNRC2, POLR2E, POLR2J, POLR2K, POLR2L, POMP, PPDPF, PPIA, PPIB, PPIF, PPIG, PPP1CA, PPP1CB, PPP1R10, PPP1R12A, PPP1R14B, PPP1R15A, PPP1R18, PPP1R2, PPP1R7, PPP2R2A, PPP2R5C, PPP4C, PPT1, PRDM2, PRDX1, PRDX2, PRDX3, PRDX5, PRDX6, PRELID1, PRKAR1A, PRMT2, PRNP, PRPF38B, PRPF40A, PRR13, PRRC2C, PRXL2A, PSAP, PSMA1, PSMA2, PSMA3, PSMA4, PSMA5, PSMA7, PSMB1, PSMB2, PSMB3, PSMB4, PSMB6, PSMB7, PSMB8, PSMB9, PSMC1, PSMC4, PSMC5, PSMD4, PSMD7, PSMD8, PSME1, PSME2, PTBP3, PTEN, PTGES3, PTMA, PTMS, PTP4A2, PTPN11, PTPN12, PTPN2, PTPN6, PTPRC, PTPRE, PTTG1, PTTG1IP, PUM1, PYCARD, PYGL, QKI, QPRT, RAB10, RAB11A, RAB13, RAB14, RAB1A, RAB20, RAB21, RAB2A, RAB31, RAB32, RAB5C, RAB5IF, RAB7A, RAB8A, RAB8B, RABAC1, RAC1, RACK1, RAD21, RAD23A, RALB, RALBP1, RAMP3, RAN, RANBP1, RAP1A, RAP1B, RAP2B, RASSF4, RB1, RB1CC1, RBBP7, RBIS, RBM17, RBM25, RBM3, RBM39, RBM8A, RBMS1, RBP7, RBPJ, RBX1, RCSD1, RECQL, REEP5, REL, RER1, RETREG2, REV3L, REX1BD, RGL1, RGS1, RGS10, RGS19, RGS2, RHEB, RHOA, RHOB, RHOC, RHOG, RHOQ, RILPL2, RIN3, RNASE1, RNASE6, RNASET2, RND3, RNF13, RNF130, RNF144B, RNF149, RNF181, RNF7, RNH1, ROCK1, ROMO1, RPA3, RPL10, RPL10A, RPL11, RPL12, RPL13, RPL13A, RPL14, RPL15, RPL17, RPL18, RPL18A, RPL19, RPL21, RPL22, RPL22L1, RPL23, RPL23A, RPL24, RPL26, RPL27, RPL27A, RPL28, RPL29, RPL3, RPL30, RPL31, RPL32, RPL34, RPL35, RPL35A, RPL36, RPL36A, RPL36AL, RPL37, RPL37A, RPL38, RPL39, RPL4, RPL41, RPL5, RPL6, RPL7, RPL7A, RPL7L1, RPL8, RPL9, RPLP0, RPLP1, RPLP2, RPN1, RPN2, RPS10, RPS11, RPS12, RPS13, RPS14, RPS15, RPS15A, RPS16, RPS17, RPS18, RPS19, RPS19BP1, RPS2, RPS20, RPS21, RPS23, RPS24, RPS25, RPS26, RPS27, RPS27A, RPS27L, RPS28, RPS29, RPS3, RPS3A, RPS4X, RPS4Y1, RPS5, RPS6, RPS7, RPS8, RPS9, RPSA, RRAS, RSL1D1, RSL24D1, RSRC2, RSRP1, RTF2, RTN3, RTN4, RTRAF, RUNX1, RWDD1, S100A10, S100A11, S100A13, S100A4, S100A6, S100A8, S100A9, SAMHD1, SAMSN1, SAP18, SAP30, SARAF, SAT1, SAT2, SBDS, SCAF11, SCAMP2, SCARB2, SCN1B, SCP2, SDCBP, SDF2L1, SDHB, SDHC, SDHD, SEC11A, SEC11C, SEC14L1, SEC22B, SEC61B, SEC61G, SEC62, SELENOF, SELENOH, SELENOK, SELENOP, SELENOS, SELENOT, SELENOW, SEM1, SEPTIN7, SERBP1, SERF2, SERINC1, SERP1, SERPINA1, SERPINB1, SERPINB6, SERPING1, SERTAD1, SESN1, SET, SF3B1, SF3B2, SF3B5, SF3B6, SFPQ, SFT2D1, SH3BGRL, SH3BGRL3, SH3BP5, SH3GLB1, SH3KBP1, SHISA5, SHKBP1, SHTN1, SIVA1, SKAP2, SKP1, SLA, SLC15A3, SLC1A3, SLC25A3, SLC25A5, SLC25A6, SLC38A2, SLC39A1, SLC3A2, SLC40A1, SLCO2B1, SLIRP, SLU7, SMAP2, SMARCA5, SMC3, SMC4, SMDT1, SMIM26, SMIM3, SMIM7, SMS, SNAP23, SNF8, SNRNP27, SNRNP70, SNRPB, SNRPB2, SNRPC, SNRPD1, SNRPD2, SNRPD3, SNRPE, SNRPF, SNRPG, SNU13, SNX17, SNX18, SNX2, SNX3, SNX5, SNX6, SNX9, SOCS3, SOD1, SOD2, SON, SP100, SPAG9, SPARC, SPARCL1, SPATS2L, SPCS1, SPCS2, SPCS3, SPEN, SPI1, SPTBN1, SQSTM1, SRGN, SRI, SRP14, SRP72, SRP9, SRRM1, SRRM2, SRSF11, SRSF2, SRSF3, SRSF5, SRSF7, SRSF9, SSB, SSBP1, SSBP4, SSR1, SSR2, SSR3, SSR4, SSU72, ST13, ST3GAL1, ST6GAL1, STAB1, STAM, STAT1, STAT3, STAU1, STIP1, STMN1, STOM, STUB1, STX7, SUB1, SUMO1, SUMO2, SUMO3, SYAP1, SYK, SYNE2, SYNGR2, TACC1, TAF15, TAGLN2, TALDO1, TAMALIN, TANK, TAOK1, TAOK3, TAPBP, TAX1BP1, TBC1D9, TBCA, TBCB, TBL1XR1, TBXAS1, TCEA1, TCEAL4, TCEAL9, TCF25, TCF4, TCN2, TCP1, TECR, TFEC, TGFB1, TGFBI, TGFBR2, TGM2, TGOLN2, THBS1, THEMIS2, THRAP3, TIMM13, TIMM8B, TIMP1, TIMP2, TIMP3, TKT, TLE5, TLN1, TLR4, TM4SF1, TM9SF3, TMA7, TMBIM1, TMBIM4, TMBIM6, TMCO1, TMED10, TMED2, TMED5, TMED9, TMEM123, TMEM147, TMEM14B, TMEM14C, TMEM167A, TMEM176A, TMEM176B, TMEM219, TMEM230, TMEM256, TMEM258, TMEM50A, TMEM59, TMEM70, TMEM9, TMOD3, TMPO, TMSB10, TMSB4X, TNF, TNFAIP2, TNFAIP3, TNFAIP8, TNFRSF1A, TNFRSF1B, TNFSF10, TNFSF12, TNS3, TOB1, TOMM20, TOMM7, TOP1, TOP2A, TOP2B, TPI1, TPM3, TPM4, TPP1, TPR, TPRKB, TPT1, TPX2, TRA2B, TRAM1, TRAPPC1, TRIM56, TRIP12, TRIR, TRMT1, TRMT112, TSC22D1, TSC22D3, TSEN34, TSPAN4, TSPO, TTC3, TUBA1A, TUBA1B, TUBA1C, TUBB, TUBB4B, TUBB6, TUFM, TULP4, TXN, TXN2, TXNDC12, TXNDC17, TXNIP, TXNL4A, TXNRD1, TYMP, TYMS, TYROBP, UBA52, UBALD2, UBB, UBC, UBE2B, UBE2C, UBE2D2, UBE2D3, UBE2I, UBE2L3, UBE2L6, UBE2M, UBE2R2, UBE2S, UBE2T, UBL5, UBXN1, UBXN4, UCP2, UFC1, UFM1, UGP2, UHMK1, UNC93B1, UQCC2, UQCR10, UQCR11, UQCRB, UQCRC2, UQCRFS1, UQCRH, UQCRQ, USF2, USP8, UXT, VAMP3, VAMP5, VAMP8, VAPA, VASP, VCP, VDAC1, VDAC2, VEGFB, VIM, VKORC1, VMO1, VMP1, VPS13C, VPS28, VPS29, VPS35, VSIG4, VSIR, VTA1, VTI1B, VWF, WAC, WAS, WASF2, WDR1, WDR26, WDR45B, WDR83OS, WIPF1, WLS, WSB1, WWP1, XBP1, XPO1, XRCC5, XRCC6, YBX1, YBX3, YPEL5, YWHAB, YWHAE, YWHAH, YWHAQ, YWHAZ, YY1, ZBTB38, ZC3H15, ZCRB1, ZEB2, ZFAND2A, ZFAND5, ZFAND6, ZFHX3, ZFP36, ZFP36L1, ZFP36L2, ZFR, ZNF706, ZNHIT1, ZYX
